Paper: PMC6083643
Source: Rummagene, which extracts columns of genes from supplementary tables. Genes are given as human symbols even where the study used another organism, and not in the table's order.

Column: GRP2018-7265812.nxml--Cytokine
Genes (7): CCL5, CXCL8, IFNA1, IL13, IL4, IL5, TNF
